Paper: PMC8365265 (part 2 of 2)
Gene lists read by software from the paper's tables and supplementary files (Rummagene). Names were converted to human gene symbols, whatever the organism studied; row order is not kept.

Column: EMBJ-40-e102509-s007.xlsx-Summary-Unnamed_6
Caption: Dataset EV1  Click here for additional data file
Genes (1797): AAAS AASDHPPT AATF ABCA2 ABCB6 ABCB9 ABCC1 ABCC10 ABCC2 ABCC4 ABCD3 ABCE1 ABCF2 ABHD17C ABHD2 ABHD3 ABRAXAS1 ABRAXAS2 ACBD3 ACD ACLY ACSL3 ACSL4 ACTL6A ACTMAP ACTR1A ACTR2 ACTR3 ACVR2A ACY1 ADAM15 ADAM17 ADAM9 ADCY9 ADGRA3 ADGRE2 ADGRG1 ADH1B ADNP2 ADORA2B ADRM1 ADSL AEBP2 AFG2B AGPAT2 AGPAT5 AHCY AHNAK AHR AIFM1 AIMP1 AKAP12 AKIP1 AKR1B1 AKR7A2 ALAS1 ALCAM ALDH16A1 ALDH1A3 ALDH3B1 ALDOA ALG1 ALG8 ALMS1 ALOXE3 AMBRA1 AMOTL2 ANAPC1 ANAPC2 ANAPC5 ANAPC7 ANGEL1 ANKFY1 ANKIB1 ANKRD10 ANKRD13A ANO1 ANO10 ANO6 ANTXR1 ANXA1 ANXA2 ANXA3 ANXA5 ANXA7 ANXA8 AP1S1 AP2A2 AP2S1 AP3B1 AP3S1 AP5Z1 APEH APEX2 APLP2 APMAP APRT ARCN1 AREG ARHGAP26 ARID2 ARID5B ARIH1 ARIH2 ARL14EP ARL6IP1 ARL8B ARMC6 ARMC9 ARMCX1 ARPC5L ARRDC4 ASCC3 ASF1B ASL ASNS ASPM ASXL1 ASXL2 ATAD2 ATF6 ATG101 ATG12 ATIC ATL2 ATL3 ATP11A ATP13A1 ATP13A2 ATP13A3 ATP1A1 ATP1B3 ATP2A2 ATP2C1 ATP5F1A ATP5F1B ATP5F1C ATP5PB ATP6AP1 ATP6AP2 ATP6V0A1 ATP6V0D1 ATP6V1A ATP6V1H ATR ATRN AUP1 AURKB AXL AZIN1 B3GNT2 BABAM1 BABAM2 BAG2 BAMBI BANF1 BBS10 BBS2 BBS4 BBS7 BCAP31 BCAT2 BCL9L BDNF BECN1 BFAR BHLHE40 BIRC2 BIRC5 BIRC6 BMPR1A BRAP BRAT1 BRCA2 BRCC3 BRMS1 BSG BTBD1 BTBD10 BTBD2 BTG3 BTN2A2 BUB1B BUB3 C18orf32 C3orf38 C5orf15 C6orf89 CACYBP CAD CADPS CALCOCO2 CAND1 CANX CAPN1 CAPN15 CAPN5 CAPN7 CAPZA1 CAPZA2 CARD10 CASP2 CAV1 CAVIN1 CAVIN3 CBX1 CBX3 CCAR2 CCDC138 CCDC14 CCDC18 CCDC186 CCDC22 CCDC50 CCDC60 CCDC71 CCND1 CCNDBP1 CCNF CCNG1 CCNI CCT2 CCT3 CCT4 CCT5 CCT6A CCT7 CCT8 CCZ1 CD276 CD320 CD36 CD44 CD46 CD47 CD81 CD9 CDA CDC123 CDC20 CDC23 CDC42 CDC42BPB CDC42BPG CDC42SE1 CDC42SE2 CDC45 CDC50A CDC7 CDCA4 CDK1 CDK2 CDK4 CDK5RAP1 CDK5RAP3 CDK7 CDKN1A CDT1 CERK CERS6 CFAP157 CFAP36 CFAP65 CFD CFL1 CHIC2 CHMP1A CHPF CHRNA5 CIBAR1 CKB CLDN3 CLDN4 CLDN7 CLDND1 CLIC1 CLIC4 CLINT1 CLK3 CLP1 CLPTM1 CLTC CMIP CNNM3 CNOT10 CNOT11 CNOT8 CNTROB COG8 COL3A1 COL6A2 COMMD1 COMMD4 COPA COPS2 COPS3 COPS5 COPS6 COPS7A COPS7B COPZ1 CORO1B CORO1C CPEB4 CPNE1 CPNE7 CPOX CPPED1 CPSF1 CPSF3 CPSF6 CPT1A CREB3 CREB3L4 CRIM1 CRLS1 CRYZL1 CSE1L CSNK2A1 CSNK2B CTC1 CTNNB1 CTNND1 CTU2 CTXN1 CUEDC1 CUEDC2 CUL3 CUL5 CUL7 CUL9 CYB561 CYB5B CYB5D1 CYC1 CYCS CYFIP1 CYP51A1 CYRIB DAD1 DAG1 DAGLA DAZAP1 DAZAP2 DCAF13 DCAF5 DCAF7 DCAF8 DCAKD DCBLD2 DCPS DCUN1D1 DCXR DDB1 DDB2 DDI2 DDIT4 DDOST DDR1 DDX43 DDX47 DDX5 DDX6 DEF8 DERL2 DESI1 DFFB DGKA DHCR24 DHCR7 DHFR DHPS DHRS2 DHRS3 DHRS9 DHX15 DHX32 DHX37 DHX9 DIABLO DIAPH3 DKC1 DMWD DNA2 DNAAF5 DNAH8 DNAI4 DNAJA1 DNAJA2 DNAJB1 DNAJB12 DNAJB2 DNAJB6 DNAJC11 DNAJC13 DNAJC27 DNAJC5 DNAJC7 DNMT3B DPAGT1 DPH1 DPH7 DPM1 DPP3 DPP7 DRG1 DSE DSG2 DSN1 DSTN DTL DTNA DUS2 DUS3L DUSP14 DUSP4 DUSP5 DUSP6 DVL2 DYNC1H1 DYNC2I2 DZIP3 E2F6 EAPP ECE1 EEF1G EEF2 EFCAB6 EFHB EFHC2 EFR3A EGLN3 EHD2 EHMT1 EIF2A EIF2B4 EIF2S1 EIF2S3 EIF3A EIF3E EIF3F EIF3H EIF3I EIF3K EIF3L EIF3M EIF4A1 EIF4A2 EIF5B ELAC2 ELAVL1 ELF3 ELK3 ELL2 ELOC ELP2 ELP3 ELP6 EMC1 EMC10 EMC7 EMC8 EML3 EMSY ENAM ENC1 ENDOD1 ENDOG ENDOV ENO1 EPB41L2 EPCAM EPHA1 EPHA2 EPN2 ERBB2 ERCC2 ERCC6 EREG ERG28 ERGIC3 ERI1 ERMP1 ESD ESPL1 ESRP1 ESRP2 ESYT1 ETNK1 ETS2 EVPL EXOSC4 EXOSC5 EXT2 EZR F11R F2R F2RL1 F3 FABP5 FAF2 FAM111A FAM171B FANCA FANCG FANCI FARSA FASN FAT1 FBL FBXL3 FBXL4 FBXL5 FBXL6 FBXO2 FBXO3 FBXO34 FBXO45 FBXO46 FBXO6 FBXW5 FDFT1 FDPS FES FHL3 FLII FLVCR1 FMR1 FN3KRP FNTB FOCAD FOXN3 FOXRED2 FPGS FRAS1 FRMD8 FSCN1 FTSJ3 FUBP3 FYCO1 FZD1 FZD6 FZD7 G3BP1 GABARAP GABPB1 GABRA5 GABRD GADD45A GALE GANAB GAPDH GAPVD1 GART GBE1 GBF1 GCFC2 GDA GDF15 GDPD1 GEMIN4 GET3 GFUS GGA3 GGCX GID8 GJA3 GJB2 GLA GLG1 GLUL GLYR1 GMDS GMPPA GMPS GNA11 GNAI1 GNAI3 GNAS GNB1 GNB2 GNL3L GNPAT GOLGA7 GPAA1 GPAT2 GPD2 GPI GPN1 GPN3 GPR155 GPRC5A GPS1 GRAMD1C GRHPR GRIN2D GRSF1 GSN GSS GSTO1 GSTO2 GSTP1 GTF2H3 GTF3C1 GTF3C3 GTF3C4 GTF3C5 H1-0 H2AX H2AZ1 H2BC5 H3-3A H3C1 HAS3 HAUS3 HAUS5 HAUS6 HAX1 HBP1 HDAC1 HDAC3 HEATR1 HECTD1 HERC4 HERC6 HGS HIF1A HIP1 HIPK3 HJURP HLA-B HLA-C HLA-E HLTF HMCES HMGA1 HMGB2 HMOX1 HMOX2 HNRNPA0 HNRNPA1 HNRNPA2B1 HNRNPA3 HNRNPDL HNRNPF HNRNPH1 HPRT1 HPS6 HSD17B11 HSD17B12 HSD17B7 HSD3B7 HSDL1 HSP90AB1 HSP90B1 HSPA4 HSPA5 HSPA8 HSPB1 HSPBP1 HSPH1 HTATIP2 HTRA1 HTRA2 HUWE1 ID1 IDH1 IDNK IER2 IER3 IER3IP1 IER5 IER5L IFNGR1 IFT56 IGF2BP2 IGF2BP3 IGF2R IKBKG ILF2 ILK ILRUN IMP3 IMP4 IMPDH2 INPP5B INSIG2 INTS1 INTS10 INTS2 INTS7 INTS8 IP6K2 IPO4 IPO5 IPO8 IRAG1 IREB2 IRF7 ISG15 ISYNA1 ITCH ITGA2 ITGA3 ITGA6 ITGAV ITGB1 ITM2B ITM2C ITPRID2 ITPRIPL1 JAG1 JAG2 JAK1 JKAMP JMJD4 JOSD1 JTB JUP KBTBD4 KBTBD6 KCNK1 KCNQ1 KCTD10 KCTD5 KCTD9 KDM1A KDM4A KDM4B KDM5B KEAP1 KHNYN KHSRP KIAA0753 KIAA1586 KIAA2013 KIDINS220 KIF26A KIF4A KITLG KLF10 KLHDC8B KLHL11 KLHL17 KLHL21 KLHL23 KLHL26 KLHL27 KLHL7 KLHL8 KMT5A KNTC1 KPNA2 KPNA5 KPNA6 KPNB1 KRT18 KRT19 KRT8 LAGE3 LAMA5 LAMB2 LAMB3 LAMTOR1 LANCL1 LAPTM4A LAPTM4B LARS1 LAS1L LATS1 LBR LCLAT1 LCMT2 LDHB LDLR LGALS1 LGALS3BP LGALS8 LGMN LIN7B LLGL2 LMAN1 LMNB1 LMNB2 LONRF1 LRBA LRIF1 LRRC42 LRRC58 LRRC8E LRRK2 LRSAM1 LSR LSS LTA4H LYPLA2 LZTR1 LZTS2 M1AP MACROH2A1 MAD2L1 MAEA MAGEA2 MAGEA3 MAGEB2 MAGED1 MAGED2 MAGED4B MAGEF1 MAN2B2 MAOB MAP3K14 MAP3K7 MAP4K2 MARCHF6 MARCHF7 MAT2A MAU2 MBLAC2 MBNL1 MBOAT7 MCM3 MCM4 MCM6 MCM7 MCOLN3 MDH1 MDH2 MDM2 MDN1 ME1 MEAK7 MED16 MED17 MED23 MED24 MED6 MELK MET METAP2 METTL5 MEX3D MFN2 MFSD2B MGST3 MIB1 MICU2 MIDN MIF MKRN1 MOAP1 MOCS3 MORC3 MPZL1 MRFAP1 MRPL2 MRPL4 MSH2 MSH6 MSMO1 MSN MST1R MSTO1 MT2A MTAP MTBP MTHFD2 MTMR6 MTMR8 MTNAP1 MTO1 MTOR MTREX MTX1 MUC6 MUTYH MVD MXD3 MYBPC2 MYC MYEOV MYF5 MYH9 MYO19 MYO1B MYO1C MYOF MYRF MYSM1 N4BP2L2 NAA15 NAA20 NAA25 NACC1 NACC2 NAGLU NAPEPLD NAPRT NARF NAT10 NAT9 NBR1 NCAPD2 NCAPG2 NCDN NCKAP1 NCLN NCOA4 NDC1 NDFIP1 NDFIP2 NDST4 NDUFA8 NDUFB10 NDUFB8 NDUFS5 NECTIN2 NEDD8 NELFB NEMP1 NET1 NEU3 NFE2L1 NFE2L2 NFKB2 NFYC NGLY1 NIBAN2 NIP7 NISCH NLE1 NMRAL1 NOC2L NONO NOP14 NOP56 NOS3 NPAT NPC1 NPDC1 NPLOC4 NPRL3 NPTN NQO1 NQO2 NR1D1 NRAS NRF1 NSFL1C NSMCE1 NSUN2 NSUN5 NT5C2 NT5DC2 NT5E NTMT1 NTSR1 NUAK1 NUCLEOLIN NUDT16L1 NUDT21 NUDT22 NUDT5 NUF2 NUFIP2 NUMA1 NUP107 NUP155 NUP160 NUP188 NUP205 NUP210 NUP35 NUP37 NUP62 NUP85 NUP88 NUP93 NUS1 NUTF2 NUTM1 OCLN ODC1 OFD1 OGA OGFOD1 OGT OLA1 ONECUT2 OPLAH ORMDL2 OSER1 OSMR OSTC OSTM1 OTUB1 OTUD7B OTX1 P3H4 P4HA2 P4HB PABPC1 PACSIN3 PAICS PAM PAQR3 PARD6B PARPBP PCBP1 PCID2 PCLAF PCM1 PCNA PCNX3 PCSK9 PCYT1A PDCD6IP PDP1 PDP2 PDS5A PDXDC1 PEDS1 PEG10 PELO PELP1 PER2 PEX3 PFAS PFDN2 PFKL PFKP PFN1 PGAM5 PGK1 PGM3 PGP PGRMC1 PHB2 PHGDH PHLDA1 PHLDA2 PI4K2A PI4K2B PIAS3 PIAS4 PIBF1 PICALM PIEZO1 PIGG PIGU PIK3C2A PIK3C2B PIK3R4 PIM3 PINK1 PKMYT1 PLAA PLBD2 PLCXD1 PLD3 PLEK2 PLEKHG4 PLEKHH3 PLK2 PLPP2 PLPP3 PLRG1 PLSCR3 PLXNB2 PMAIP1 PMPCA PNISR PNMA1 PNP PNPLA2 PNRC2 PODXL POFUT4 POLD1 POLD2 POLI POLR1A POLR1B POLR2A POLR2B POLR2C POLR2E POLR2G POLR3B POMP POP7 POR PPAT PPDPF PPIA PPID PPL PPM1G PPP1CA PPP1CB PPP2CA PPP2CB PPP2R1A PPP4C PPP4R2 PPP6C PPP6R1 PPT1 PRAME PRDX1 PREB PRIM2 PRKAA1 PRKAR1A PRKDC PRMT2 PRMT5 PRPF8 PRPS1 PRPSAP1 PRSS3 PSAT1 PSEN1 PSMA1 PSMA2 PSMA3 PSMA4 PSMA5 PSMA6 PSMA7 PSMB1 PSMB2 PSMB3 PSMB4 PSMB5 PSMB6 PSMB7 PSMC1 PSMC2 PSMC3 PSMC4 PSMC5 PSMC6 PSMD1 PSMD13 PSMD14 PSMD2 PSMD3 PSMD4 PSMD5 PSMD6 PSMD8 PSME3 PSMF1 PSMG3 PTBP1 PTDSS1 PTGES2 PTK7 PTOV1 PTPA PTPN23 PTPN4 PTPRG PTRH2 PTS PTTG1IP PYCR1 PYCR2 PYGL QTRT1 RAB11A RAB11FIP5 RAB14 RAB1A RAB2A RAB34 RAB35 RAB5C RAB8A RABGEF1 RABGGTB RAC3 RACGAP1 RACK1 RAD18 RAD21 RAD23A RAD23B RAD51C RAE1 RAG1 RAN RANBP1 RANBP2 RARS1 RASSF8 RBCK1 RBM4 RBMX RBP1 RCBTB1 RCC1 RCC2 RCCD1 RDH10 RDH11 RDX RECQL4 REEP6 RER1 RETSAT REV3L RFC3 RFC4 RFC5 RFWD3 RGL3 RHBDD1 RHBDF2 RHEB RHOA RHOB RHOBTB3 RIC1 RIMKLA RIN1 RIOK3 RIT2 RLIM RMP64 RNASEH2A RNASEK RNF111 RNF114 RNF122 RNF125 RNF139 RNF145 RNF149 RNF167 RNF168 RNF185 RNF187 RNF216 RNF26 RNF31 RNF34 RNF44 RNF5 RNH1 RNMT RNPEP RP2 RPA1 RPA3 RPE RPL11 RPL13A RPL15 RPL18 RPL19 RPL23 RPL24 RPL28 RPL3 RPL30 RPL35A RPL37A RPL38 RPL4 RPL5 RPL6 RPL7 RPL7A RPL8 RPL9 RPLP0 RPLP2 RPN1 RPN2 RPS10 RPS11 RPS14 RPS15A RPS16 RPS18 RPS2 RPS20 RPS21 RPS23 RPS24 RPS25 RPS27 RPS27A RPS27L RPS3 RPS3A RPS4X RPS4Y2 RPS7 RPS9 RPSA RPTOR RRM1 RRM2 RSF1 RSPH3 RSU1 RTL10 RTL8A RTL8C RTN3 RUVBL2 S100A13 S100A14 S100A4 S100A6 SACK1D SACK1H SAE1 SAP18 SARAF SAT1 SBK1 SC5D SCAF1 SCAF11 SCAF8 SCAMP1 SCAMP4 SCD SCD5 SCFD1 SCN5A SDC1 SDC4 SEC11A SEC11C SEC22B SEC22C SEC23A SEC23B SEC23IP SEC24C SEC61A1 SECISBP2L SELE SELENOF SEMA4B SEPTIN10 SEPTIN14 SEPTIN7 SERINC1 SERPINE2 SETX SF3B1 SF3B3 SF3B6 SFN SFPQ SFXN1 SGCB SGTA SGTB SH3BP5 SHCBP1 SHKBP1 SHMT2 SHPK SIDT2 SIVA1 SKIC2 SKP2 SLC10A4 SLC12A2 SLC12A4 SLC12A7 SLC12A8 SLC12A9 SLC15A1 SLC15A4 SLC16A1 SLC16A3 SLC16A7 SLC19A1 SLC1A4 SLC1A5 SLC20A1 SLC20A2 SLC23A2 SLC25A5 SLC26A11 SLC26A6 SLC27A3 SLC29A1 SLC29A2 SLC2A1 SLC30A1 SLC30A5 SLC35F2 SLC35F3 SLC35H1 SLC37A3 SLC37A4 SLC38A10 SLC38A12 SLC38A2 SLC38A5 SLC39A10 SLC39A14 SLC39A6 SLC39A7 SLC43A1 SLC43A2 SLC43A3 SLC44A1 SLC44A2 SLC45A1 SLC45A4 SLC4A11 SLC4A2 SLC51A SLC5A3 SLC5A6 SLC67A1 SLC6A17 SLC6A6 SLC6A8 SLC71A2 SLC75A1 SLC7A1 SLC7A11 SLC7A2 SLC7A5 SLC8B1 SLC9A7 SLCO4A1 SLITRK3 SMARCD2 SMARCE1 SMC4 SMCHD1 SMIM14 SMIM7 SMOX SMPD4 SMS SNAP23 SNAP29 SNAP47 SNAPC3 SNF8 SNRPD2 SNRPG SNU13 SNX10 SNX3 SNX6 SORD SP140L SP3 SPATA2L SPCS1 SPCS2 SPCS3 SPECC1 SPINT2 SPPL3 SPRTN SPRYD7 SPTAN1 SPTLC1 SQSTM1 SREBF2 SRP19 SRP54 SRP72 SRSF5 SSBP1 SSBP3 SSR3 SSR4 ST14 STAM STAM2 STAT1 STAT2 STC2 STEAP1 STEAP3 STIL STIP1 STT3A STT3B STX12 STX8 STXBP2 STXBP3 STYXL1 SUCLG1 SUMO2 SUN1 SUPT16H SURF4 SUV39H1 SYNCRIP TAF1C TAF5L TALDO1 TANK TAP2 TAPBP TARDBP TARS1 TATDN1 TBC1D10A TBC1D15 TBC1D19 TBC1D8 TBCD TBL2 TBL3 TCAF1 TCEAL9 TCF25 TCIRG1 TCP1 TCTN3 TDG TDP2 TECR TEDC1 TELO2 TENT5A TENT5C TES TFRC TGFBR1 TGFBRAP1 THADA THOC3 THOP1 TIFA TIGD7 TIMCC TIMM8B TIMP1 TK1 TKFC TKT TLE5 TM7SF2 TMBIM6 TMC6 TMCO1 TMED10 TMED4 TMED9 TMEM106B TMEM109 TMEM11 TMEM131 TMEM147 TMEM165 TMEM167A TMEM170A TMEM184B TMEM205 TMEM209 TMEM222 TMEM230 TMEM248 TMEM259 TMEM39A TMEM41B TMEM50A TMEM51 TMEM53 TMEM59 TMEM63A TMEM63B TMEM64 TMEM67 TMEM9 TMPO TNFAIP1 TNFRSF10A TNFRSF10D TNFRSF1A TNFRSF8 TNS3 TNS4 TOB2 TOLLIP TOM1 TOM1L1 TOM1L2 TOMM40 TONSL TOPORS TOR1AIP1 TOR4A TP53 TP53BP2 TP53I11 TPD52L2 TPR TPT1 TRAF2 TRAF3 TRAF4 TRAF7 TRAFD1 TRAPPC4 TRIM28 TRIM32 TRIM37 TRIM38 TRIM4 TRIM41 TRIM47 TRIM5 TRIM65 TRMT1 TRMT112 TRMT61A TRNAU1AP TSEN34 TSEN54 TSLIG3C TSNAX TSPAN3 TSPAN5 TSPAN6 TTC27 TTC38 TTC8 TTF2 TTK TTLL12 TTN TTYH3 TUBA1C TUBB TUBB2A TUBB3 TUBB4B TUBB6 TUBD1 TUBGCP2 TUBGCP3 TWSG1 TXNDC17 TXNL1 TXNRD3 TYMS UAP1 UBA1 UBA3 UBA6 UBAC1 UBAC2 UBAP1 UBAP2 UBE2G2 UBE2L3 UBE2M UBE2N UBE2S UBE2T UBE2Z UBE3A UBE3C UBFD1 UBL7 UBLCP1 UBQLN1 UBQLN4 UBR1 UBR5 UBXN1 UBXN7 UCHL5 UCK2 UCKL1 UFD1 UHMK1 UHRF1 UIMC1 UNC13B UNC13C UNC93B1 UQCRC2 URB1 URB2 UROD USP11 USP13 USP14 USP19 USP22 USP24 USP3 USP34 USP36 USP48 USP7 UTP18 UTP23 UTP4 UTP6 UXT VAMP8 VANGL1 VAPA VARS1 VAT1 VCP VCPIP1 VDAC1 VDAC3 VEGFD VPS13B VPS13D VPS16 VPS18 VPS26C VPS28 VPS35 VPS36 VPS37A VPS45 VSIR WASF3 WASHC4 WASHC5 WDR1 WDR18 WDR33 WDR43 WDR54 WDR6 WDR74 WDR75 WDR76 WDR81 WDR82 WEE2 WFS1 WIZ WRAP53 WRAP73 WRNIP1 WWP1 XAB2 XDH XPO1 XPO5 XPO6 XPO7 XPR1 XRCC4 XRCC5 XRCC6 XYLB YARS1 YBX1 YIF1B YIPF3 YIPF4 YTHDF2 YWHAB YWHAE YWHAQ YWHAZ ZBTB35 ZC3H14 ZC3H18 ZDBF2 ZDHHC20 ZDHHC6 ZER1 ZFAND5 ZFTRAF1 ZFYVE16 ZFYVE28 ZMIZ1 ZMPSTE24 ZNF267 ZNF280C ZNF281 ZNF451 ZNF85 ZSWIM1 ZSWIM8 ZUP1

Column: EMBJ-40-e102509-s007.xlsx-Summary-Unnamed_7
Caption: Dataset EV1  Click here for additional data file
Genes (1573): AAAS AASDHPPT AATF ABCA2 ABCB6 ABCB9 ABCC1 ABCC10 ABCC2 ABCC4 ABCD3 ABCE1 ABCF2 ABHD17C ABHD2 ABHD3 ABRAXAS2 ACBD3 ACD ACLY ACSL3 ACSL4 ACTL6A ACTMAP ACTR1A ACY1 ADAM15 ADAM17 ADAM9 ADCY9 ADGRA3 ADGRE2 ADGRG1 ADH1B ADNP2 ADORA2B ADRM1 ADSL AEBP2 AFG2B AGPAT2 AGPAT5 AHCY AHNAK AIFM1 AIMP1 AKAP12 AKIP1 AKR1B1 AKR7A2 ALAS1 ALCAM ALDH16A1 ALDH1A3 ALDH3B1 ALDOA ALG1 ALG8 ALMS1 ALOXE3 AMBRA1 AMOTL2 ANAPC5 ANGEL1 ANKFY1 ANKIB1 ANKRD13A ANO1 ANO10 ANO6 ANTXR1 ANXA1 ANXA2 ANXA3 ANXA5 ANXA7 ANXA8 AP1S1 AP2A2 AP2S1 AP3B1 AP3S1 AP5Z1 APC2 APEH APEX2 APLP2 APMAP APRT ARCN1 AREG ARHGAP26 ARID2 ARIH1 ARIH2 ARL14EP ARL6IP1 ARL8B ARMC6 ARMC9 ARMCX1 ARPC5L ARRDC4 ASCC3 ASF1B ASL ASNS ASPM ASXL1 ASXL2 ATAD2 ATF6 ATG101 ATG12 ATIC ATL2 ATP11A ATP13A1 ATP13A2 ATP13A3 ATP1A1 ATP1B3 ATP2A2 ATP2C1 ATP5F1A ATP5F1B ATP5F1C ATP5PB ATP6AP1 ATP6AP2 ATP6V0A1 ATP6V0D1 ATP6V1A ATP6V1H ATR ATRN AUP1 AURKB AZIN1 B3GNT2 BABAM1 BABAM2 BAMBI BANF1 BBS10 BBS2 BBS4 BBS7 BCAT2 BDNF BFAR BHLHE40 BIRC2 BIRC6 BMPR1A BRAP BRAT1 BRCA2 BRMS1 BSG BTBD1 BTBD10 BTBD2 BTG3 BTN2A2 C18orf32 C3orf38 C5orf15 C6orf89 CAD CADPS CALCOCO2 CAND1 CANX CAPN1 CAPN15 CAPN7 CAPZA1 CAPZA2 CARD10 CAV1 CAVIN1 CAVIN3 CBX1 CBX3 CCAR2 CCDC138 CCDC14 CCDC18 CCDC186 CCDC22 CCDC50 CCDC60 CCDC71 CCND1 CCNDBP1 CCNF CCNG1 CCNI CCT2 CCT3 CCT5 CCT6A CCT7 CCT8 CCZ1 CD276 CD320 CD36 CD44 CD47 CD81 CD9 CDA CDC123 CDC42BPG CDC42SE1 CDC45 CDC50A CDC7 CDCA4 CDK1 CDK2 CDK4 CDK5RAP3 CDK7 CDT1 CERK CERS6 CFAP157 CFAP36 CFAP65 CFD CHIC2 CHMP1A CIBAR1 CKB CLDND1 CLIC1 CLIC4 CLINT1 CLK3 CLP1 CLPTM1 CLTC CMIP CNNM3 CNOT10 CNOT11 CNOT8 CNTROB COG8 COL6A2 COMMD1 COMMD4 COPA COPS2 COPS3 COPS5 COPS6 COPS7A COPS7B COPZ1 CPEB4 CPNE1 CPNE7 CPOX CPPED1 CPSF1 CPSF3 CPSF6 CPT1A CREB3 CREB3L4 CRIM1 CRLS1 CRYZL1 CTC1 CTNNB1 CTU2 CTXN1 CUEDC1 CUEDC2 CUL3 CUL5 CUL7 CYB561 CYB5B CYC1 CYCS CYFIP1 CYP51A1 CYRIB DAD1 DAG1 DAGLA DAZAP1 DAZAP2 DCAF13 DCAF5 DCAF7 DCAF8 DCAKD DCBLD2 DCPS DCUN1D1 DCXR DDB1 DDB2 DDI2 DDIT4 DDOST DDR1 DDX43 DDX47 DDX5 DDX6 DEF8 DERL2 DESI1 DFFB DGKA DHCR7 DHFR DHPS DHRS2 DHRS3 DHRS9 DHX15 DHX32 DHX37 DHX9 DIABLO DMWD DNA2 DNAAF5 DNAH8 DNAJA1 DNAJA2 DNAJB1 DNAJB12 DNAJB2 DNAJC11 DNAJC13 DNAJC27 DNAJC5 DNAJC7 DNMT3B DPAGT1 DPH1 DPH7 DPM1 DPP3 DPP7 DRG1 DSE DSN1 DTNA DUS2 DUS3L DUSP14 DUSP4 DUSP5 DVL2 DYNC1H1 DZIP3 E2F6 EAPP ECE1 EFCAB6 EFHB EFHC2 EFR3A EGLN3 EHD2 EHMT1 EIF3A EIF3F EIF3I ELAC2 ELF3 ELK3 ELL2 ELOC ELP2 ELP3 ELP6 EMC1 EMC10 EMC7 EMC8 EML3 EMSY ENAM ENC1 ENDOD1 ENDOG ENDOV ENO1 EPB41L2 EPCAM ERBB2 ERCC2 ERCC6 ERG28 ERGIC3 ERI1 ERMP1 ESRP1 ESRP2 ESYT1 ETNK1 EVPL EXOSC4 EXOSC5 EXT2 EZR F11R F2RL1 F3 FABP5 FAF2 FAM111A FAM171B FANCA FANCG FANCI FARSA FBL FBXL3 FBXL4 FBXL5 FBXL6 FBXO2 FBXO3 FBXO34 FBXO45 FBXO6 FBXW5 FDFT1 FDPS FHL3 FLII FLVCR1 FMR1 FN3KRP FNTB FOCAD FOXN3 FOXRED2 FPGS FRAS1 FRMD8 FTSJ3 FUBP3 FYCO1 FZD1 FZD6 FZD7 G3BP1 GABARAP GABPB1 GABRA5 GABRD GADD45A GALE GANAB GAPDH GAPVD1 GART GBE1 GBF1 GCFC2 GDA GDF15 GDPD1 GEMIN4 GET3 GFUS GGA3 GGCX GID8 GJA3 GJB2 GLA GLUL GLYR1 GMDS GMPPA GMPS GNAI1 GNB1 GNB2 GNL3L GNPAT GOLGA7 GPAA1 GPAT2 GPD2 GPN1 GPN3 GPR155 GPRC5A GPS1 GRAMD1C GRHPR GRIN2D GRSF1 GSN GSS GSTO1 GSTO2 GSTP1 GTF2H3 GTF3C1 GTF3C3 GTF3C4 GTF3C5 H1-0 H2AX H2AZ1 H3-3A HAS3 HAUS3 HAUS5 HAUS6 HAX1 HBP1 HDAC1 HDAC3 HEATR1 HECTD1 HERC4 HERC6 HIF1A HIP1 HIPK3 HLA-E HLTF HMCES HMGA1 HMGB2 HMOX1 HMOX2 HPRT1 HPS6 HSD17B11 HSD17B12 HSD17B7 HSD3B7 HSDL1 HSP90AB1 HSP90B1 HSPA5 HSPA8 HSPBP1 HSPH1 HTATIP2 HTRA1 HTRA2 HUWE1 ID1 IDH1 IDNK IER2 IER3 IER3IP1 IER5 IER5L IFNGR1 IFT56 IGF2BP2 IGF2BP3 IGF2R IKBKG ILF2 ILK ILRUN IMP3 IMP4 IMPDH2 INPP5B INSIG2 INTS1 INTS10 INTS2 INTS7 INTS8 IP6K2 IPO4 IPO5 IPO8 IRAG1 IREB2 IRF7 ISG15 ISYNA1 ITCH ITGA2 ITGA6 ITGAV ITGB1 ITM2B ITM2C ITPRID2 ITPRIPL1 JAG1 JAG2 JAK1 JKAMP JMJD4 JOSD1 JTB KBTBD4 KBTBD6 KCNK1 KCNQ1 KCTD10 KCTD5 KCTD9 KDM1A KDM4A KDM4B KDM5B KEAP1 KHNYN KHSRP KIAA0753 KIAA1586 KIAA2013 KIF26A KIF4A KITLG KLF10 KLHDC8B KLHL11 KLHL21 KLHL23 KLHL26 KLHL27 KLHL7 KLHL8 KMT5A KNTC1 KPNA2 KPNA5 KPNA6 KPNB1 KRT18 KRT19 LAGE3 LAMA5 LAMB2 LAMB3 LAMTOR1 LANCL1 LAPTM4A LAPTM4B LARS1 LAS1L LATS1 LBR LCMT2 LDHB LDLR LGALS1 LGALS3BP LGALS8 LGMN LIN7B LLGL2 LMAN1 LONRF1 LRBA LRIF1 LRRC42 LRRC58 LRRC8E LRRK2 LRSAM1 LSS LTA4H LYPLA2 LZTR1 LZTS2 M1AP MACROH2A1 MAD2L1 MAEA MAGEA3 MAGED1 MAGED2 MAGED4 MAGEF1 MAN2B2 MAOB MAP4K2 MARCHF6 MARCHF7 MAT2A MAU2 MBLAC2 MBNL1 MBOAT7 MCM3 MCM4 MCM6 MCM7 MCOLN3 MDH1 MDH2 MDM2 MDN1 ME1 MEAK7 MED16 MED17 MED23 MED6 MELK METTL5 MEX3D MFN2 MGST3 MIB1 MICU2 MIDN MIF MKRN1 MOAP1 MOCS3 MORC3 MPZL1 MRFAP1 MRPL2 MRPL4 MSH2 MSH6 MSMO1 MSN MSTO1 MT2A MTAP MTBP MTHFD2 MTMR6 MTMR8 MTNAP1 MTREX MTX1 MUC6 MUTYH MVD MXD3 MYBPC2 MYEOV MYH9 MYO19 MYO1B MYOF MYRF MYSM1 N4BP2L2 NAA15 NAA20 NAA25 NACC2 NAGLU NAPEPLD NAPRT NARF NAT9 NBR1 NCAPG2 NCDN NCLN NCOA4 NDC1 NDFIP2 NDST4 NDUFA8 NDUFB10 NDUFB8 NECTIN2 NEDD8 NELFB NEMP1 NFE2L1 NFE2L2 NFYC NGLY1 NIP7 NISCH NLE1 NMRAL1 NOC2L NONO NOP14 NOP56 NOS3 NPAT NPC1 NPDC1 NPLOC4 NPRL3 NPTN NQO1 NQO2 NR1D1 NRF1 NSFL1C NSMCE1 NSUN2 NSUN5 NT5C2 NT5DC2 NT5E NTMT1 NTSR1 NUCLEOLIN NUDT16L1 NUDT21 NUDT22 NUDT5 NUP107 NUP155 NUP160 NUP188 NUP205 NUP210 NUP35 NUP37 NUP62 NUP85 NUP88 NUP93 NUS1 NUTF2 NUTM1 OFD1 OGA OGFOD1 OGT OLA1 ONECUT2 OPLAH ORMDL2 OSER1 OSMR OSTC OSTM1 OTUB1 OTX1 P3H4 P4HB PACSIN3 PAICS PALS2 PAM PAQR3 PARD6B PARPBP PCID2 PCLAF PCM1 PCNA PCNX3 PCSK9 PCYT1A PDP1 PDP2 PDS5A PDXDC1 PEDS1 PEG10 PELO PELP1 PEX3 PFAS PFDN2 PFKL PFKP PGAM5 PGK1 PGM3 PGP PGRMC1 PHGDH PHLDA1 PHLDA2 PI4K2A PI4K2B PIAS3 PIAS4 PIBF1 PICALM PIEZO1 PIGG PIGU PIK3C2A PIK3C2B PIK3R4 PINK1 PLAA PLCXD1 PLD3 PLEK2 PLEKHG4 PLEKHH3 PLK2 PLPP2 PLPP3 PLRG1 PLSCR3 PLXNB2 PMAIP1 PMPCA PNMA1 PNPLA2 PNRC2 PODXL POFUT4 POLD1 POLD2 POLI POLR1A POLR1B POLR2A POLR2B POLR2C POLR2E POLR2G POLR3B POMP POP7 POR PPAT PPDPF PPIA PPID PPL PPM1G PPP1CA PPP1CB PPP2CA PPP2CB PPP2R1A PPP4C PPP4R2 PPP6C PPP6R1 PPT1 PRAME PRDX1 PREB PRMT2 PRMT5 PRPF8 PRPS1 PRPSAP1 PSAT1 PSEN1 PSMA1 PSMA2 PSMA3 PSMA4 PSMA5 PSMA6 PSMA7 PSMB1 PSMB2 PSMB3 PSMB4 PSMB5 PSMB6 PSMB7 PSMC1 PSMC2 PSMC3 PSMC4 PSMC5 PSMC6 PSMD1 PSMD13 PSMD14 PSMD2 PSMD3 PSMD4 PSMD5 PSMD6 PSMD8 PSME3 PSMF1 PSMG3 PTDSS1 PTGES2 PTK7 PTOV1 PTPA PTPN23 PTPN4 PTPRG PTRH2 PTS PTTG1IP PYCR1 PYCR2 PYGL QTRT1 RAB34 RAB8A RABGEF1 RABGGTB RACGAP1 RACK1 RAD18 RAD21 RAD23A RAD23B RAD51C RAE1 RAG1 RAN RARS1 RASSF8 RBCK1 RBM4 RBMX RBP1 RCBTB1 RCC1 RCC2 RCCD1 RDH10 RDH11 RDX RECQL4 REEP6 RER1 RETSAT REV3L RFC3 RFC4 RFC5 RFWD3 RGL3 RHBDD1 RHBDF2 RHEB RHOBTB3 RIC1 RIMKLA RIOK3 RIT2 RLIM RMP64 RNF111 RNF114 RNF122 RNF125 RNF139 RNF145 RNF149 RNF167 RNF168 RNF185 RNF216 RNF26 RNF31 RNF34 RNF44 RNF5 RNH1 RNMT RNPEP RP2 RPA1 RPA3 RPE RPL11 RPL13A RPL15 RPL18 RPL19 RPL23 RPL24 RPL28 RPL3 RPL30 RPL35A RPL37A RPL38 RPL4 RPL5 RPL6 RPL7 RPL7A RPL8 RPL9 RPLP0 RPLP2 RPN1 RPN2 RPS10 RPS11 RPS14 RPS15A RPS16 RPS18 RPS2 RPS20 RPS21 RPS23 RPS24 RPS25 RPS27 RPS27A RPS27L RPS3 RPS4X RPS4Y2 RPS7 RPS9 RPSA RPTOR RRM1 RRM2 RSF1 RSPH3 RSU1 RTL10 RTL8A RTL8C RTN3 RUVBL2 S100A13 S100A14 S100A4 S100A6 SACK1D SACK1H SAE1 SAP18 SARAF SAT1 SBK1 SC5D SCAF11 SCAF8 SCAMP1 SCAMP4 SCD SCD5 SCFD1 SCN5A SDC1 SDC4 SEC11A SEC11C SEC22B SEC22C SEC23A SEC23B SEC23IP SEC61A1 SECISBP2L SELE SELENOF SEMA4B SEPTIN10 SEPTIN14 SEPTIN7 SERINC1 SERPINE2 SF3B1 SF3B3 SF3B6 SFXN1 SGCB SGTA SGTB SH3BP5 SHKBP1 SHMT2 SHPK SIDT2 SKIC2 SKP2 SLC10A4 SLC12A2 SLC12A4 SLC12A7 SLC12A8 SLC12A9 SLC15A1 SLC16A3 SLC16A7 SLC19A1 SLC1A4 SLC1A5 SLC20A1 SLC20A2 SLC23A2 SLC25A5 SLC26A11 SLC27A3 SLC29A1 SLC29A2 SLC2A1 SLC30A1 SLC30A5 SLC35F2 SLC35F3 SLC35H1 SLC37A3 SLC37A4 SLC38A10 SLC38A12 SLC38A2 SLC38A5 SLC39A10 SLC39A14 SLC39A6 SLC39A7 SLC43A1 SLC43A2 SLC43A3 SLC44A1 SLC44A2 SLC45A1 SLC45A4 SLC4A11 SLC4A2 SLC51A SLC5A3 SLC5A6 SLC67A1 SLC6A17 SLC6A6 SLC6A8 SLC71A2 SLC75A1 SLC7A1 SLC7A11 SLC7A2 SLC7A5 SLC8B1 SLC9A7 SLCO4A1 SLITRK3 SMARCD2 SMARCE1 SMIM14 SMIM7 SMOX SMPD4 SMS SNAP23 SNAP29 SNAP47 SNAPC3 SNF8 SNU13 SNX10 SNX3 SNX6 SORD SP140L SP3 SPATA2L SPCS1 SPCS2 SPCS3 SPECC1 SPINT2 SPPL3 SPRTN SPRYD7 SPTAN1 SPTLC1 SQSTM1 SREBF2 SRP19 SRP54 SRP72 SRSF5 SSBP1 SSBP3 SSR3 SSR4 ST14 STAM STAM2 STAT1 STAT2 STC2 STEAP1 STEAP3 STIL STIP1 STT3A STT3B STX12 STX8 STXBP2 STXBP3 STYXL1 SUCLG1 SUMO2 SUN1 SUPT16H SURF4 SUV39H1 SYNCRIP TAF1C TAF5L TALDO1 TANK TAP2 TAPBP TARDBP TARS1 TATDN1 TBC1D10A TBC1D19 TBC1D8 TBCD TBL2 TBL3 TCF25 TCIRG1 TDG TDP2 TECR TEDC1 TELO2 TENT5A TENT5C TES TGFBR1 TGFBRAP1 THADA THOC3 THOP1 TIFA TIGD7 TIMCC TIMM8B TIMP1 TKFC TKT TLE5 TM7SF2 TMBIM6 TMC6 TMCO1 TMED10 TMED4 TMED9 TMEM106B TMEM109 TMEM11 TMEM131 TMEM147 TMEM165 TMEM167A TMEM170A TMEM184B TMEM205 TMEM209 TMEM222 TMEM230 TMEM248 TMEM259 TMEM39A TMEM41B TMEM50A TMEM51 TMEM53 TMEM59 TMEM63A TMEM63B TMEM64 TMEM67 TMEM9 TMPO TNFAIP1 TNFRSF10A TNFRSF10D TNFRSF1A TNFRSF8 TNS4 TOB2 TOLLIP TOM1 TOM1L2 TOMM40 TONSL TOPORS TOR1AIP1 TOR4A TP53I11 TPD52L2 TPR TPT1 TRAF2 TRAF3 TRAF4 TRAF7 TRAFD1 TRAPPC4 TRIM28 TRIM32 TRIM37 TRIM38 TRIM4 TRIM41 TRIM47 TRIM5 TRIM65 TRMT1 TRMT112 TRMT61A TRNAU1AP TSEN34 TSEN54 TSLIG3C TSNAX TSPAN3 TSPAN5 TSPAN6 TTC27 TTC38 TTC8 TTF2 TTK TTYH3 TUBA1C TUBB TUBB2A TUBB3 TUBB4B TUBB6 TUBD1 TWSG1 TXNDC17 TXNL1 TXNRD3 TYMS UAP1 UBA1 UBA3 UBA6 UBAC1 UBAP1 UBAP2 UBE2G2 UBE2L3 UBE2M UBE2N UBE2S UBE2T UBE3A UBE3C UBFD1 UBL7 UBLCP1 UBQLN1 UBQLN4 UBR1 UBR5 UBXN1 UBXN7 UCHL5 UCK2 UCKL1 UFD1 UHMK1 UHRF1 UIMC1 UNC13B UNC13C UNC93B1 UQCRC2 URB1 URB2 UROD USP11 USP13 USP14 USP19 USP22 USP24 USP3 USP34 USP36 USP48 USP7 UTP18 UTP23 UTP4 UTP6 UXT VAMP8 VANGL1 VAPA VARS1 VAT1 VCP VCPIP1 VDAC1 VDAC3 VEGFD VPS13B VPS13D VPS16 VPS18 VPS26C VPS28 VPS35 VPS36 VPS37A VPS45 VSIR WASF3 WASHC4 WASHC5 WDR1 WDR18 WDR33 WDR43 WDR54 WDR6 WDR74 WDR75 WDR81 WDR82 WEE2 WFS1 WIZ WRAP53 WRAP73 WRNIP1 WWP1 XAB2 XDH XPR1 XRCC4 XYLB YARS1 YBX1 YIF1B YIPF3 YIPF4 ZBTB35 ZC3H14 ZC3H18 ZDBF2 ZDHHC20 ZDHHC6 ZER1 ZFAND5 ZFTRAF1 ZFYVE28 ZMIZ1 ZMPSTE24 ZNF267 ZNF280C ZNF281 ZNF451 ZNF85 ZSWIM1 ZUP1

Column: EMBJ-40-e102509-s011.xlsx-Bound-Bound_Genes
Caption: ER stress and are defectively regulated following loss of USP22 (Fig 7B and Table **EV2**)  Table EV2  Click here for additional data file
Genes (20): BHLHE40 CALR CRELD1 CRELD2 DDIT3 DNAJB11 DNAJC3 ERN1 FNDC3B HSP90B1 HYOU1 MANF SDF2L1 SESN2 SYVN1 TMED7 TMEM41B TMEM50B UGDH XBP1

Column: EMBJ-40-e102509-s011.xlsx-Unbound-Unbound_Genes
Caption: ER stress and are defectively regulated following loss of USP22 (Fig 7B and Table **EV2**)  Table EV2  Click here for additional data file
Genes (88): ACTR8 ADAM17 AKR1A1 ALDH4A1 ANXA11 ANXA6 ARHGAP18 ATG13 BECN1 BORCS6 CCDC174 CCN1 CFAP68 CSNK1G1 DEPDC1 DNAJB5 DNAJB9 DPAGT1 EEF1AKMT3 EPB41 ERLEC1 ERP44 ESRP1 FAHD1 FAM3C FBXO7 FEN1 FGGY FKBP14 GABARAPL1 GLRX GPRC5A HUS1 IZUMO4 KRT18 LAPTM4A LIG3 LRRC59 MAP3K8 MAX MBD4 MCFD2 MED17 MFAP1 MTDH MTFR1 MTMR14 NAA35 NARF NCSTN NUP107 NXT1 OS9 OSTC PDIA5 PIM2 PITPNM1 PLCXD2 PNPO PPM1K PRPF31 RAD23A RECQL RGMB RIOK1 RNF26 RNGTT RPN2 RRM2 RSBN1L SEC61G SEC63 SELENOK SLC35B1 SLC39A14 SPRYD3 SPTBN1 STEAP3 STIP1 TLNRD1 TRIM72 TSLIG3A TTLL7 USP38 XRRA1 ZER1 ZFAND2A ZNF324
